Paper: PMC13813600
Gene lists read by software from the paper's tables and supplementary files (Rummagene). Names were converted to human gene symbols, whatever the organism studied; row order is not kept.

Column: 10020_2026_1537_MOESM1_ESM.docx-0-Gene
Genes (19): WNT2 ENC1 CHD3 ACTB KRT80 GALNT6 B2M AXIN2 CEMIP HPRT1 SP5 CLDN2 VWA2 NEBL ASCL2 TUBA1A MMP7 TACSTD2 SKAP1

Column: 10020_2026_1537_MOESM2_ESM.xlsx-A-Unnamed_1
Genes (2183): SLC4A10 SGK1 MUC17 FAM110B SALL4 CCR2 C16orf46 RHOH TNXB CLEC3B IL1R2 HOXA9 PLAC8 SLC22A11 CRYBG2 SCNN1D E2F7 RAB36 HPSE2 ASB2 CD209 FAM227A FSIP1 CCBE1 AS3MT ZNF418 PAPLN TNFRSF17 TMEM200A NR2F1 NCF4 CD37 TBX3 PLAAT2 MMP17 CEACAM3 SLC27A6 AOC3 FAM78A MMRN1 MS4A6A DOCK2 SLC47A1 PPFIA2 RPP40 ADH4 PTPRCAP TNFRSF12A YEATS4 PCDHGA2 NCOA7 PAFAH1B3 NDN PRDM16 BACE2 CHRNA7 VAV2 INSYN1 TNFRSF11B FCRL3 SERPINE1 NGFR PTPRC ITGA2 MEIS2 SEZ6L2 SLC22A4 TMEM171 GJA5 DOCK10 FLVCR2 CFD ARHGAP42 RBP5 GCNT3 TTYH2 TRPM6 RAD54B TLR7 FAM111B ZNF90 DPT SLC35F1 BRINP3 MT1M CYRIA TESPA1 SELENOP CTXND1 TMEM236 CCDC102B IL24 GPT2 SLCO4A1 DENND2C ZNF793 FUT8 CMSS1 UGT1A1 ATP8B2 FZD1 TXNIP SCEL SLC18A2 PHLDA1 ZNF671 MS4A4A PTPN13 ADCY1 CRACD MAN1C1 CNR2 SOX4 C3orf80 CYTH4 DMRTA1 RAB7B CCDC89 GDPD3 CIT TNFRSF13B KIAA1549 ACSS3 NPTXR CDH3 TICAM2 FBLN2 KCNA3 FAM13C KCTD12 HLF CNTN1 SYT1 VSNL1 APOBEC1 STC1 CENPF KCNMB4 HOXB9 KLF4 LYL1 SLIT2 FXYD1 GNAO1 SPTBN4 PTPRS CDK1 SLAMF7 TCN1 ATP8A2 TDRD10 CCDC69 P2RX5 ZNF821 SLIT3 OGN VIM NPDC1 POSTN CD52 ITPKA KIAA1614 TPD52L1 EPHB2 ITGA4 C4BPB XKR4 SH2D6 MYBL2 WSCD1 NOTUM MMP1 LMOD1 MYPN KRT20 MEF2C DNAH2 NEK5 GRAP2 CIDEC PRDM6 PRELID3A CCDC80 BEST1 EMP3 MS4A14 IL36R BMP3 GRM8 GRIA3 NBEAL2 JAKMIP2 ANKRD34A NKG7 CAPN6 FCER1A ABCC1 TNFSF8 PDE7B ST18 JPH4 L1TD1 PPP2R2B VDR SCML4 ETS2 MATK HSPA1A CASS4 HIF3A GMDS CLCA1 RGL1 ALCAM SCARA5 CCR7 P2RY1 ALPI OBSL1 APLP1 TBXA2R HOXA5 TMEM132C KLF2 DNASE1L3 ADGRV1 CADM1 S100B TRIM16 HLA-DQA1 HPGD SLC16A11 NEK2 PRODH KLHL34 SLAMF8 SERPINI1 KLF9 CLCN2 PCDH9 PARVG MS4A1 CLCA4 SCNN1B PLA2G2D AJAP1 C1QB COL2A1 NPM2 RAB39B TESC FNDC1 SRMS KLF6 PTN BRSK1 SP5 MND1 CLDN23 BLK CWH43 SHD COL24A1 AIM2 BTK SCN4B CNRIP1 C1orf162 ENTREP1 KL SLC28A3 TRPS1 TRIM40 TG PRICKLE1 SSUH2 ANGPTL6 TIMP2 H1-2 ATP1A2 GALNT15 BBC3 SPINK1 FABP4 SLC4A8 ZNF618 SOWAHA TMEM86A LYNX1 ROBO2 GSTA1 S100P FGL2 PLAC9 KIAA0319 FAM89A ADAM32 MUC6 ALKAL2 C1orf53 GPR34 KRT80 JAM3 GUCA2A RAB40A RNF39 GAB3 EPHB3 STOX1 JCHAIN CPNE8 ARHGAP30 ZIK1 RXRG ITGAM ADH1C POPDC1 NLRP2 AKR1B10 FOXP2 P2RX7 FEV GRIN2D MUC5AC SLC4A11 CCL20 VENTX SMAD6 KLRD1 ASIC2 GNG2 SLC36A1 DOK6 CD48 SIRPA AQP1 NTRK3 HOXD13 ITGAL SLC6A14 SOX8 CYP4F12 RBMS1 CCDC60 RBPMS2 P2RY6 C1orf115 STAB1 FRMD1 EFNB3 RBM24 CORO2B ADGRG7 PLAG1 KLB KLKB1 C3 GLI2 TNFAIP2 DUSP5 ABLIM3 CCL18 SLC26A2 SNX24 TREML2 ADORA2B ZNF772 CFI GARIN5A KIF5C DENND5B SUSD3 ISLR TBX10 CLDN1 ADSS1 SLC38A4 CHRNA1 H2AC25 PDZK1 GASK1A RUBCNL LAMC3 ADA2 HPN GPR174 ESCO2 IL20RA FAT2 DNAAF9 GNLY CA9 GPR37L1 CABP4 CYP3A4 REG4 IFIT2 VNN2 SCGN GPX2 TGFBI TCEA2 MSX2 DUOXA1 ARX APBA1 KLHL35 REEP2 ZNF423 ZNF518B WASF3 ARMCX1 TENT5C WFDC2 MAP9 DUSP4 MYLK GNAZ RHBDL3 SEMA3G ADAP2 IGSF3 ADAMDEC1 HYAL1 GYPC HBA1 FAM124A ZNF626 HES6 CAMK2N1 CNTN2 RYR1 GJA9 NHS DDX60 CD44 POC1B HCLS1 PPP1R16B CD96 IL2RG FKBP1B SKA3 RHEX MILR1 RUNX1T1 MTHFD1L CPLX2 CHGB HDC FOSL1 AXIN2 SHCBP1 TMIGD1 MMP3 SMOC1 C1QTNF2 BMP6 SULT1A1 GNB4 EFNA2 SCN7A ANK2 HPGDS RELN USP51 CCDC68 BST2 SCG3 MYH11 CIP2A CARMIL3 CP ANGPT1 EYA2 NPR1 SLC14A1 ZNF512B FZD3 SELL G0S2 LRRC2 RHOU AHCYL2 SMPD1 HOMER2 SERPINA1 SEMA3D MDGA1 LAG3 SPNS3 STRIP2 SEC14L5 RIC3 KCNK3 ARHGAP9 DNAAF11 NCKAP1L GAS2L3 BAIAP3 SKA1 NEUROD1 TNFRSF13C GIMAP1 HHLA2 FAM221B TRAF5 SHROOM4 GRIN2A PAK6 CD4 ATP1A3 SYTL1 EFS RUNDC3B ITM2C SLC25A20 ZNF154 PRR7 LIPC TRANK1 CIITA SOSTDC1 SYNC SEMA6D MEP1A LAPTM5 ATP6V0D2 SNCA CILP CADM3 SLC35G1 RTN1 ACAP1 NUP62CL CACNA2D4 NETO2 MX1 NHERF1 FOLR2 KIF20A CD40 LRRC36 TIPE3 DCHS2 PGM5 FCGR2B HSPB8 TMEM238L COL4A3 PRNP FBLN1 EGF APBB1IP DSCC1 FCRL1 VPREB3 CTSW INSM1 SLC2A12 ABCB1 SEMA5A EPHB4 RDM1 NPIPA2 TEX11 GABRP VWA2 DEFA6 ARL14 TLR6 IL33 TRIP6 CCL11 TMEM158 PDCD4 PKNOX2 MAF ITIH5 ELAPOR2 CDHR2 ASB9 HSD17B14 CXCL12 ACSS2 PDX1 MEI1 PLAAT4 P2RY10 BDKRB1 PYGM SLC1A1 SLC5A1 LIFR NKX3-2 EFEMP1 CYSLTR1 RIMBP2 PHLDA3 CREB3L3 HAND2 ADGRL2 FAM184A SLCO2A1 UBE2S CFH PNLIPRP2 PCSK2 TLCD3A TNFRSF10C SSC5D REPS2 RASGEF1A DUSP26 ZNF829 PALM DNAJB5 SFMBT2 FBXO17 MICAL2 MSR1 RAB42 ETV4 PNMA8B ANGPTL1 BLACAT1 TPX2 SV2A HLA-DPA1 HENMT1 RDX FER1L6 IRAG2 DPY19L2 LRRC8E SOX10 ABCA9 AOX1 CAVIN2 TYROBP HRCT1 CMKLR1 IL3RA PGR SLC22A3 CDA CD79B BMAL2 GPR15 NKX2-3 LGALS2 GNG4 KIF5A FAM107A WDR72 PLA2G4D HLA-DRA MCC TLR4 SOD3 TMEM72 C2CD4A ZNF385A GPR171 IFITM10 CLMB EDN2 OPRL1 GABRB3 C1QTNF12 SLC22A17 TUBA8 HBB TXLNB CHST10 PRPH2 VIPR2 ANKRD40CL DTNA RPL22L1 COL12A1 LONRF2 IQANK1 BFSP1 PCDHGA9 TUSC3 GREM2 ZNF568 SULT1C4 SHE TASL TRPV3 NR3C2 ATP10A MMP12 LILRB1 LPAR1 ADORA1 GPR18 STMN2 FAIM2 CDKN2B GLIPR2 AMOTL1 NAALADL1 KCNK13 CDH2 SLC24A4 SEMA3F HIC1 ZNF132 ERICH5 DGAT2 UGP2 APCDD1 PCDHGA6 RNF183 ZFP92 CYP39A1 CLIP4 MFAP5 ERP27 NAP1L2 GRAMD1B CMYA5 CAPN13 FAM187A ADCY7 NBEA FN1 NBPF1 CLDN5 NPW TSPAN11 FGFR1 MT2A GRIN2B SPIB RASSF2 COX6B2 SFTPA2 LGALS9C GIMAP8 ADAMTS10 ADAMTS15 LRRC1 DUSP1 NLRC3 NME2 TYRO3 NME1 CNTN4 TSPAN7 CHRM3 MYBPC1 ENTPD2 IFITM1 GAS7 LCN15 CD53 CHRNA3 B3GALT1 PCDHB7 MAMDC2 SPN AKR1B1 PCDHGB2 CD84 COL11A1 CDH24 HOXD1 BMP2 CEACAM1 RASSF8 TMPRSS13 PCDHB4 SEPTIN1 CLSTN2 DSCAML1 HS3ST3A1 GIMAP5 CDKL1 ANLN UNC5C SLC15A1 KIF14 TSPAN5 SFRP2 NUGGC ADGRA2 CD177 VSTM2A CFAP157 OSR2 IRF4 MYO15B FAM135B CERS4 SYNGR1 AHNAK2 NEFH RRM2 MYO5A HCK PGAP1 SLC7A2 SHISA6 XDH C19orf38 ENDOD1 BOC INAVA TTLL7 LEFTY1 PDLIM3 TMOD2 GPR143 CCL19 VSIG4 SYT2 GAS1 VSIR CD180 CHAD UPP1 GIPR EPB41L3 RERG HROB COL4A4 GCNT2 ACTL10 RIMKLA CDHR5 ARHGAP15 RCN1 TNFRSF19 NAALAD2 CCDC13 ARG2 FGFRL1 MAB21L2 VCAM1 TDRD5 GPM6B PACSIN1 ANXA3 PAG1 FIGN P2RY8 KIF1A RETSAT CHADL SPINK5 GIMAP4 KIF26A CD27 GPAT2 FASLG ODC1 CD300C ASCL2 COL13A1 MACC1 NDRG4 FYB1 MACIR NEBL BHLHE41 UST TGIF1 GPNMB PILRA SLC4A3 NPFFR1 BMX PRIMA1 ACHE RCN3 BEST4 LGI4 NELL2 CHST5 PRKG2 C2CD2L ATP1B3 GALNT4 IQSEC3 PRTG DPEP2 RFX6 FZD8 CELF5 JAM2 BMAL1 ANKRD65 TSPAN1 GREM1 DSG4 RHOBTB3 NTRK2 DPYD CLIC2 GXYLT2 SETBP1 BCHE TMCC3 LRP8 TMEM47 EPHA1 IGF1 MS4A8 EPB41L2 MAP7D2 MMP7 MT1X RCAN2 CCL24 DAO LRRN3 PLCD1 HOXB8 GFRA1 ABCA6 SHF RECK TOP1MT FXYD6 CLEC2B EMP1 AVIL GNG7 GULP1 PTPRR AUNIP LTC4S MAGEH1 DOK7 KIF18A GALNT17 SDS SOX9 BNC2 MS4A2 SPEG PRPH ZNF229 CXXC4 C2orf15 DIRAS3 RGS1 NLRC4 WDR77 HBA2 CYP4F2 MYO1G DACT3 SLC37A2 INTS6L HOXD4 DUOXA2 POC1B-GALNT4 CACNA1C P2RY12 SPATA18 STX1B CCL14 LIPH EPDR1 ZEB2 KCNIP3 FGF9 MT1H ZNF488 RASGRP2 CHODL ARSI COL21A1 NLRP1 ARHGEF6 PLA2G10 TNFSF9 NEURL3 CARD14 C1QL1 CR1 IFT56 TMEM100 GRHL1 UCN3 HSD17B2 CBLN2 PLOD2 PTRH1 CLDN2 SIGLEC6 LRRC34 AZGP1 NAV2 ADH1B SAMD3 EPOP GPC6 CDCA2 APOLD1 SEMA3E PDE1B FAM47E-STBD1 PAGR1 APIP ZC3HAV1L PLP1 MT1G SPINK2 SLC17A8 RAB9B STK33 CCL3 CCNYL1 OTOP2 SRPX VIP PDE1A APLF PADI2 PIK3CG TRAF3IP3 NR3C1 CYS1 ABCA8 SPARCL1 KRT19 PLEKHS1 RGS11 EREG GRIK3 TRABD2B RIPOR2 CMTM8 BEND4 ZBP1 PRSS22 CD33 FLRT2 SLCO4C1 EMCN FOSB GLS2 CXCL8 HSPA4L TWIST2 SLA2 ARHGAP20 HLA-DMA CLIC3 SLC7A11 SLC30A10 PDZD4 TCEAL7 TINAG GRIK5 ZFPM2 HDAC9 PSTPIP1 ABCA13 DDR2 ASPM CEACAM7 CELF3 C11orf86 PRKAA2 TNFSF14 SLC39A2 SULT1A2 ISG15 PLCB1 AJUBA RPGRIP1L MYEOV FABP1 HLA-DMB PTP4A3 RETNLB AKAP19 CDH19 CD226 CCND1 GLP2R SLC51A NRROS SAPCD2 GPSM1 NAGS PTPRH GALNT16 TIAM1 PLCB4 TCF21 NFE2L3 SERPING1 CD163 STC2 SLC29A1 KCNH2 GPR17 CSF2RA MEP1B PLEKHN1 KCNN4 EDIL3 PAX9 NOB1 LAMA2 ACAT1 PDE6A CNR1 CAMK2A FOXQ1 CD248 CXCL3 RELL1 KCNG1 GHR LAT2 DES CLMP LDB3 GPSM2 CD55 PRDX6 SLC2A5 ITK CCNI2 TIMP1 B9D1 VIPR1 CA12 CHST6 PAPPA2 ACAN PRSS36 SPART SP140 FAM20A GDF15 RAB3C ADAMTSL4 CA1 HMCN2 PARPBP MEIS1 MAPK10 TMCC2 RASGRP4 BCL2L11 RASSF4 FBLN7 B3GNT7 SLC4A4 FCRLA SLC9A3 SOX5 ALDOB IPO4 TRIP13 TTLL6 IFIT1 ALDH1L2 MYL9 PAMR1 PTH1R CLDN8 ST6GAL2 ERCC6L RNF152 TFR2 DLG2 ACKR2 TMEM132A CYBRD1 CTPS1 DUOX1 GABRA2 TINCR HAPLN1 LRRC4B SLC6A19 TP53INP2 ATF3 CCDC152 HOXA1 ADORA3 CD79A LMTK3 SCNN1G TEAD4 PIK3CD ARHGEF28 EML1 KLHL31 NRN1 IGFN1 ASPN KLK12 ID1 IGSF9 COL11A2 SULT2B1 CTSG ST3GAL6 POU2F2 HOXB6 GPX3 OASL GLOD5 SLFN13 SLC17A4 ATOH8 PRR33 SRD5A3 CYGB KLK10 HTR4 CD22 C3AR1 DCN SLAMF1 TNFRSF6B PMP22 ARHGAP10 TBXAS1 PIEZO2 GRIN3A SLC16A4 LYVE1 LTBP4 ASPG TNS4 CERK CLIC5 RNF150 KLHL32 ATP1B2 SPOCK1 CAPN12 TBC1D9 CXCR4 ADCY2 DLGAP5 MRC1 SERPINA5 CALHM2 SIGLEC1 WNT10B PVRIG TRPC1 TLR9 MXD1 CAMK4 NOX1 GPR161 HMCN1 CERKL OBSCN ACKR1 ADAM33 SLC51B UGT2A3 EFHD1 MAFB C7 CCN4 ACSL6 TNNC1 MAP1B TAFA2 LCN10 SLC9A9 PDE2A STEAP4 APOC1 SLC28A2 BTNL3 RRAD ARL4D ANKRD6 FBXL7 CXCR3 PDE3A SLC26A3 NCAM1 TRIM9 NXN MYC NIBAN3 SLC25A48 ABCB4 SIT1 SLC6A9 PCSK5 ZBTB46 LMTK1 PKP1 F2RL1 ZNF239 CGREF1 H2AC13 CA2 IL6R PRR36 CSF1 ATP13A4 TMEM253 AAK1 NDNF FREM2 LASP1NB GLIS1 MN1 FLT4 KLK11 CSDC2 IGFBP6 CAND2 ADRB1 APOL3 PDGFD PDZK1IP1 KCNV1 SEC14L2 ENPP5 FERMT1 CCL5 STK32B PKIB SI RYR2 ARHGAP25 TMEM35A HOXD11 RSPO2 TTC22 ZNF536 HTR7 MAP4K1 TLR10 SCUBE2 TLR8 CTSV SPNS2 EPB41L4A PCSK1N MASP1 CFAP91 COLEC12 PTGER3 LAIR1 RET TMEM82 SBSPON CPNE5 SUGCT MAGED4B GOLT1A GCSAML PCLAF SHC2 CRYAB FTH1 ZNF334 KLF8 CES1 PDE6B FLI1 GLI3 TMEM121 HLA-DQB1 SMPDL3A CATSPERG GFRA3 MGAT4A ACTG2 NPTX1 VSTM2L SNCG KCNJ11 SORCS1 CRYBA2 OTUB2 MALL PHYHD1 SSBP2 SAXO5 PLPP7 ID4 LRRK2 ADAMTS9 PDE5A WAS TFAP2A MAL PIANP PRUNE2 CD86 GJB4 ZNF135 SSTR3 C16orf54 ADCY9 FAM169A ZNF549 SP6 ZNF540 CD14 SLC45A3 SMIM5 HERC5 GPR162 HYCC1 PYY BMP5 KCNJ14 STOX2 SECTM1 CXCL6 ESR1 TPSAB1 UGT1A6 TLCD2 CEACAM21 ADGRD1 THRB EPHA7 NQO1 SLC35E4 SLC25A34 ELOVL4 ETV1 CNN1 GSTM5 HOXD9 FAM131B SLC7A7 CPS1 RCAN1 LY9 MUC12 TIGD2 IL17RD SLC6A8 SARDH TTYH3 SPON1 KCNT2 KCNJ3 PLA2G4C PLEKHH2 GIMAP6 GMPR DACH1 RAB3IL1 FDXR B3GALT5 SLC25A23 NPM1 CDC25C DHRS9 C8G PEG3 VWA5B2 ZNF43 CNNM1 ASPA MEFV HVCN1 SACK1D MT1F FANCB BMPER SLC6A6 RNF180 PTPRT PIK3R5 GZMA TRIM36 HLA-DOB QKI CADPS PAX5 IKZF1 HOXD10 UNC5D PBK SYNJ2BP-COX16 TIFAB CD200R1 NKD1 POU5F1B CLEC9A GSDMA CLEC10A KRT15 PRKCB TXNRD3 ANK3 GLDC SYP MIER3 SORD NRXN1 MRAP2 SSPN PLEKHO1 SCG2 SYNPO PCDHGB4 RGMA EMILIN3 EPHA3 CHST15 PALM2AKAP2 CEMIP SLC38A11 RRAGD TPO CD160 LRP11 NKX2-2 PEG10 RTN4RL1 NTM CD19 TLL1 HLA-DRB1 CFB CR2 MS4A7 ZNF354C SYNPO2 ABCA3 MET NHSL2 PPM1H VSTM4 CD74 RASGRP3 HHEX TESK2 GUCA2B PCDHB14 ARHGEF25 DNALI1 ZNF471 HHIPL1 SCGB2A1 CLEC7A GFI1B MSX1 ZAP70 MAPK8IP2 LRFN1 NLGN4X CCNO RARG ZP3 TBX21 ISL1 ISX HES5 CD7 P2RY14 PDE9A HDGFL3 ADGRB1 CD1C AXL SIGLEC8 PUS7 PPP1R14A IGSF10 HCST AGXT THEMIS CDH23 HSPB7 PRSS12 DIAPH3 ZCCHC24 CXCL13 MAOA TMEM255A PDLIM2 CACNA2D1 DIO3 SYNE4 DNAI4 GP1BA RASSF5 CPXM2 CHL1 GDPD2 OAF LCP1 CORO6 TM6SF2 TCF7 HIGD1A CHI3L1 BMP8B LIPG MYCN NECTIN4 ZNF467 FGD2 TTYH1 BEND5 TSC22D3 FABP2 LZTS3 TSPAN32 SST TMEM37 NPTX2 CHGA NDC80 KRTAP5-1 SH3TC2 LDOC1 CENPE AXDND1 AQP8 FRZB LDHD GIMAP7 PHLPP2 AHCY RHOF CFAP20DC ZBED6 FBXO32 H4C8 ITM2A C1QA NHSL1 MYCT1 ITGB7 WIPF3 GCAT HOXA2 PCDH7 CNNM2 TMEM45B CYP4X1 ABCA10 NCF1 IGLL5 PDPN PLEKHG4 KCTD16 IGSF21 GGH ZNF382 CA7 FPR3 SYNDIG1 SFRP1 PDCD2L BHLHA15 GAREM2 CNKSR3 IFI44L MICU3 HAP1 FMN2 IGFBP3 IL16 BTLA TMEM140 GCG SCN9A HILPDA CTNND2 CDK14 HSPB6 GPT MAP6 COL28A1 ROR1 CCL21 CES2 CD1D GZMK MS4A12 CNTFR IMPDH2 HLA-DPB1 PTGDR2 UGT1A8 PLXNB3 ENHO WNT2B ZNF695 GLTP TMEM17 VLDLR ADAMTSL3 ARFGEF3 DAAM2 SDCBP2 NCAM2 ARHGAP6 OVGP1 CCR5 APLN PREX1 KRABD3 SLC13A2 DSEL RHPN1 B3GAT1 NMUR1 WDFY4 EOMES ANKRD13B S100A11 NOXO1 NOVA1 MXI1 RASAL1 CACNA1A SLITRK5 RARRES2 CACNA2D2 CXCL1 FAM151A ITPRID1 PARP15 TRIM29 CXCL2 EVI2A CLIC6 PAQR5 DIRAS1 OLFML1 FHL1 EVL RUMY2 FCGR2C MDFI CD207 CHRFAM7A ROBO3 PSD CHP2 TUBAL3 PAQR4 UCHL1 SCIMP ITGA6 GSTM2 ADAM23 NTN1 PKHD1L1 SPMIP6 BRME1 AKT3 GRID1 FNBP1 MPEG1 SSTR2 KIAA0408 PGM2L1 HAS2 FOS PRRT2 FCER2 OLFM4 C16orf89 LYPD8 RGS2 TMEM220 MAB21L4 IL9R COL14A1 AKAP12 RAB3B USP2 L1CAM TAGAP KRT12 SMOX SNTB1 DPP4 ZNF625 ZNF415 WDR17 AGT PITX2 CENPH LPL CD8A ZNF667 HAVCR2 ZNF485 SCRN1 NAAA ST8SIA1 KCNE3 P3H2 DUOX2 ADAM28 OSR1 ECRG4 BTNL8 ALDH1B1 EPHB6 NICOL1 MCOLN2 APBB1 TPH1 TNS1 WNT10A PROX1 PDK4 CFAP263 HAS3 NXPH3 KIF4A MAP2 PER3 STAP1 DSC3 ALDH3A1 KCNA2 CENPW STAB2 HLA-DRB5 INHBA SRGAP2C C14orf132 CPZ KLHL6 ECT2 CEP55 CD3E ENTPD8 FCRL2 MFAP4 TUBB2B SNAI2 PLIN4 KCNJ5 BEX4 SAMD9 RSAD2 SPTBN2 MITF METTL1 NPM3 LGALS9B PYCR1 ZFP36 UHRF1 SAMD5 OXGR1 YPEL4 MIXL1 LARGE2 LRRC19 ZNRF3 ASXL3 ECM2 LY86 XKRX RNASE1 CHST13 ZNF677 GTF2IRD1 GLDN ENPP6 H2BC5 SYNE1 CRMP1 SLC7A5 GPR27 CPNE7 COL9A2 FRAS1 PRELP LINGO3 RTL5 KNG1 RSPO1 WDR62 EVPL IL10RA PAX6 TNFSF13B TF ANKRD22 AADAT CIROZ ANGPT2 XCR1 ABCB11 PPA1 JPH2 PRKAR2B ABCG2 IGFBP2 FRMD6 DRP2 GLI1 ERLN PLEKHB1 SMAD9 MSRB3 B4GALNT1 ANKRD33B SLC23A1 SH2D7 LSP1 MPP2 SPC25 ADCY5 PCDHB2 PCDHGB7 ST8SIA4 GIPC3 F10 C2CD4B SULT1C2 KMO CLCA2 TEF F13A1 NR5A2 C5AR2 MCOLN3 PI15 ZNF726 RASAL3 DNAH14 KPNA2 CAPN2 PLB1 KLRK1 SKIL GBA3 CPM BEST2 LGR5 DEPDC7 P2RX1 EVC ENC1 MYOT NAP1L3 WNT5A APPL2 DISP2 JAZF1 GIMAP1-GIMAP5 CXCR5 F2RL2 LCN2 SERPINB5 SLC60A1 RIMS4 LRRN1 KCNJ12 UNC5CL ABCD2 IFI6 HS6ST1 SHH SGCA SPATA6L DCLK1 NEU4 PRCD COLGALT2 PTGFR TENM3 CUBN ITGA10 AHRR C1orf21 HOXA6 ADHFE1 WIPF1 TMEM156 PSAT1 CA11 ANO5 CITED2 CITED4 IKZF3 DACT2 CD69 TUBB3 EVI2B GRIA4 OLFM1 DPEP1 MATN2 CCDC8 TMOD1 BACH2 MGAM TRAT1 CA4 IQCN LRRN2 IGSF9B CD3G TMEM92 CDKN3 ABI3BP RSPO3 SCHIP1 CD40LG THSD7A GZMM SALL2 CHRDL1 CENPI MMP28 DZIP1 FLNC KLRC4-KLRK1 NFATC1 CX3CR1 MPZ CSF1R PLCG2 NIBAN1 MYRIP KCNH8 GRAMD1A SGO2 TRIB3 SCIN INSL5 RCSD1 TPSB2 TREM2 AK1 FMO3 BIK BYSL CACNB1 B4GALNT4 UBE2E2 MYH15 CDC25B MIDEAS FASN MPV17L ANKRD20A1 GP2 MT1E CBX2 RBM38 C1QTNF7 ADM GPBAR1 IMMP2L CPAMD8 MAD2L1 ZNF831 PHKA1 ST6GALNAC6 ART3 PDXP DPP10 TBC1D10C NHERF4 ZNF703 ARID3A GFPT2 AQP12B FOXF2 TSPYL5 KCNIP4 DBNDD1 TMPRSS6 SGCE SLC12A2 MEX3A CXCL11 SLC49A3 C1QC UBE2QL1 PCDH19 GFRA2 P2RY13 CD36 SPINK4 MATCAP2 RNF112 SRRM3 ENTPD5 BAALC LILRB5 PEX26 GALNT12 AFF3 CSF2RB SYNM SEPTIN5 ASPHD1 EVC2 RNF43 CD163L1 ISG20 MYOM1 XPNPEP2 DUSP14 DDIAS HLA-DOA ADRB2 SIGLEC11 PRF1 CARMIL2 ANPEP SLC2A6 PALM3 CCNB1 BANK1 CTSZ CNNM4 CPXM1 XKR9 CELSR3 FAM50B CIMIP2C ETHE1 SLC26A7 TMIGD2 FAM241B ZFYVE28 AMOT GNA11 PPP1R3C GPR155 AMPD1 SYNE3 SRPX2 NEXN UTP20 GGTA1 FLT3 NLGN3 UNC13A TUB PCK1 QPCT FCMR GALNT6 DHRS11 ZG16 CBS SEC16B ZNF575 EDN3 TNFSF15 FGGY LGR6 APOE NACAD TACSTD2 LAMA1 MOGAT3 ZNF304 RAB37 SH2B3 ACTRT3 KNL1 AEN ZBTB16 ACP5 ZSCAN18

Column: 10020_2026_1537_MOESM2_ESM.xlsx-B-Unnamed_1
Genes (1659): NSG1 CCNJL SSBP2 FNIP2 LGR4 CENPM OBSCN ASB9 NUP107 CCM2L GRIK3 GDF7 KRT80 APLN ASIC1 SETBP1 NUF2 SLC22A5 LAPTM4B FJX1 RNF207 CCDC74A PDRG1 NUDT1 RPL13 SULT1B1 AURKB VWA3B SIAE DIRAS1 RIMS3 ENDOD1 ECHDC2 PID1 ZBTB7C SLC22A15 ARHGAP8 PAK1IP1 DPM1 B4GALT2 CACNA1H CIP2A MITF BTBD9 MRPL36 EEFSEC MCM10 FXYD6 LTC4S KLRD1 RASSF2 CCT4 CCT7 NCAPH JAZF1 SCLY CHP2 TOMM34 RPS3A LYVE1 PCNA PTPN21 PCSK9 FCRLA RTKN LDB3 PTPRF MYORG HOMER1 FAM151A UGT2B17 DPH6 HFE SLC25A42 QPRT PARD6A ARHGEF39 ZNF211 POLA2 RAB3B PLK1 RECQL4 CHRNA3 CALHM2 MADCAM1 EHD2 THSD4 CPT1A CYP2C9 GULP1 LGALS2 GPSM1 TMEM47 SLBP CD96 FBXW9 CDC25A COL28A1 CYP2S1 EIF4EBP2 PPAN LRATD2 CRACD SUGCT POLD1 TMEM72 GLDN MT1X RNF125 TNS2 COL6A1 KLHDC1 FEN1 SYNM PHYHD1 CYP2C18 WDR5 GALK1 HMGB2 SLC22A17 KCNMA1 ANK3 CNPY2 ZSCAN18 IMPDH1 YDJC NR1H3 PPIH HMGCS2 ATP6V1E2 CPEB3 GPR162 DGAT2 SLC2A5 ITGB3BP SMC4 CDC42EP1 GBA3 MSX2 MYCN KATNAL2 PPP2R3A UTP18 RAN CTSW LAS1L BFSP1 ACACB PEX11A SAP30 CPNE1 SIDT1 RAD51 THRB REM1 PXMP2 PARVG DHX34 STMN1 MT1F FCGR2C SPAG5 FARSA TEF ARID3A PFKM SNX32 SYTL5 TNFRSF13C SNRPB DTYMK TMEM41A FAM107A SNRPE FANCA RANBP1 CXCL11 LPAR1 CNRIP1 MIX23 DIPK1B HGH1 SLC12A6 ERCC2 ATAD3A HSPA4L INPP5D C14orf132 SOWAHA RCL1 H2AZ1 GRPEL2 PAQR4 PSMD14 GIMAP1-GIMAP5 CELF6 VWA5A SOS2 MAB21L3 PLCG2 NEURL1B CBX7 DENND5B VWA2 CETN2 CARD14 CNGA1 CDK5RAP1 PABPC1L ATOSA FOXF1 TXNIP CCDC51 NOP2 TIMM9 GCSH MOCS1 CLCN5 TACSTD2 AVIL SH2D6 KLC4 HCST ORC6 RPF2 ANKRD44 ANKRD13B TIPIN OSBPL1A ITM2A CXCR5 SNX30 MPZ PDF IRAG1 CD1D MMP3 SPDL1 ADH1B ADCY3 SLC35G1 ASAP3 TMED3 TBC1D10C ST3GAL3 DDR2 CD22 ADGRD1 GFRA3 CAMK4 CDC45 FABP2 SLC25A34 CD27 PAPSS2 PITX1 CXXC5 EIF3CL RFWD3 PBLD HMGB3 GNG12 FADS2 GNB1L RUNX1 FMO5 CD36 MAB21L4 HOXD1 EEF1E1 DPCD DCAF13 DPEP2 ENTREP2 CILP FAM227A BUB1 ETNK1 SERPINF2 RRP1 CACNA1A SYT7 GOLGA7B DDX27 PLN CYBRD1 WDR18 ASF1B LPL P2RY1 SLC46A3 CYP4X1 CDH3 EME1 AKAP9 RPS19 H2AX FAM241B CDC25B LYNX1 GALNT12 CCDC43 MRPL17 FABP6 GNL3 LARGE2 CHRFAM7A ZBTB16 CYTH4 NR3C2 ATP1A2 TLE4 ADAP2 SEMA6D TSPAN5 GRPEL1 CXCL5 TIGD1 GNAL SFXN4 REG1A OLFM4 APBA1 KDELR3 CITED2 YPEL3 STOX2 RANGAP1 SEMA4G BID RUMY1 MT1G CCL14 ANK2 STMN2 CYP4V2 FTSJ1 MTERF3 CD46 TMEM140 TEX30 SOX6 ACSL1 ZSCAN31 MDFI KMO TPD52L1 NHSL3 FAXDC2 ARHGEF19 OLFM1 MRPS17 RAC3 IL20RA NTN1 ANO6 LSM5 CNNM2 C7 NCF1 JAM2 PPP1R12B CCBE1 RPN2 TEX10 NIT2 AKR1C2 LZTS3 QSOX2 ACKR1 RBBP8NL PRAG1 CHID1 CROT CLDN2 SP5 NUDT5 ASTE1 NME4 SV2A SLCO5A1 NT5DC2 SPINK5 TFPI2 UBA2 MAN1A1 NDUFAF4 RPS24 ARHGAP30 FAM89A BMAL2 FRMD6 SLC23A1 FOXA2 TACC3 CTSS MFNG DAB2IP WDR35 SLC36A1 PGK1 ATP8B1 COX6B2 PHGDH EVPL NLRC3 ITGA10 MS4A1 TRIM9 PODXL2 NR1H4 EGFR SPINK1 PPARGC1A STRADB HPDL SGSM1 NAALADL1 GCNT2 SOX12 MEX3A RPL12 LRRC19 ETV4 HDHD5 PLCB2 ZNF415 PLCH2 EGFL6 PACC1 MMP10 MT1E DHCR7 PRX FANCE SEMA3G KIF18B SLC41A2 CCNI2 TNFRSF10C PTN AFG2A RCSD1 RPSA ATP2B4 EPHB6 NIFK VRK1 ZSWIM6 ZNF91 HSPH1 LAT DNAJC28 KIF23 HSP90AB1 NT5C3B HSPE1 ATAD5 LSM2 MDGA1 BBS12 CENPA NOPCHAP1 CEP72 LDHB MND1 PLCE1 COMT MMP7 FZD5 HROB MRPS2 MYLK NME1 ARHGAP35 PDE8A NKRF BOP1 C8orf33 RBP5 ACO2 RRP12 DDX21 PCSK5 KDM5D CLEC18A COL4A1 ABLIM3 RDX NDUFAF2 CCDC78 E2F5 AKT3 ATRIP SSC5D PKMYT1 MAB21L2 ZNF511 IER5L LY9 LPCAT3 KRT6B TBL2 DCTD MSH6 RGMA MT-ND5 AGR3 BTG3 CA9 AK4 WDR62 SNRPF ABO EPHX1 PIGZ APLF PGD SHROOM3 TCN2 RNASEH2B FBXL7 WDR77 ABCA9 PSMG1 DSEL ECE2 PPP1R3C GLOD5 HMGA1 PKNOX2 CEP85L SSX2IP RBMS3 RCC2 USP27X UQCC6 BKGD MAST3 SLC4A11 RPS3 GPCPD1 SLC26A2 HM13 LSP1 AMPD2 ATP6V1C2 BDH1 RRS1 NOVA1 CD52 PLXNB3 MCM6 POP1 TMEM273 SRCIN1 C19orf73 SGPP2 FZD3 IFITM2 GALNT16 EBNA1BP2 PPIA B4GALNT2 CDCA4 PACSIN1 HPSE2 ANGPTL1 NAP1L1 KLHL34 POLB ZNF85 UGGT2 PLIN1 PFKFB4 SCN7A MRPL1 EFS FGD4 FAM8A1 CPNE7 IDS BOLA3 CD1C WDR4 EIF2B3 TRIP13 CSF3 RPIA KIAA0319 PTPRM SPINDOC REG3A GPD1L ARMCX1 SMS QDPR WDR54 EVL RXRA MTHFD2 LHX4 PLS3 KIAA0513 KIF2C ARRB1 KAT2A C1orf198 SET PCLAF MTM1 ZNF671 CDK20 PAMR1 HYAL3 NDST1 PYY QPCT FAM114A1 DNAAF9 SYTL2 TOMM40 ABCB11 TRHDE IL16 LMTK3 NOS2 GNG2 RFC2 DCPS GMPS IRAK1 PIF1 TMEM119 AQP9 ISX PTPRS PALD1 OGN MICAL2 CCL5 PJA2 TBC1D9 TBC1D30 GNAI1 QTGAL PLVAP ABCA6 LRRN2 DDX10 AKR1C3 MMRN2 NCOA1 ASB2 WFDC1 PRDX5 CBX3 TMEM220 ESPL1 OSBPL7 GPR143 MEX3D GSTM2 EXOSC8 NUGGC CSF1 BIRC5 HMBS CNR1 DTD1 GZMM NUP93 ZEB1 HMGB1 ZNF175 MRPS23 EXOSC7 ZNF512B PLAU HAUS7 E2F1 TG DIMT1 PYCR1 PDX1 PUM3 PRR36 NUTM2D PAPLN GINS2 TLCD1 GDF15 GAS2L3 EIF4A1 RAD18 CBX2 ANTXR2 RIMKLA PLEKHN1 PRR7 ODC1 ESM1 PHLDB1 ZNF682 VMA21 GSPT2 SPC25 NECTIN4 RUVBL2 RUMY4 ALDH4A1 NME2 ZNF75A MTFR1 POLR1G MYH11 CTSH NAA20 RPS15 MACROD1 RARG RPL27 TRIM36 SECISBP2L KRABD3 POLE2 MIS18A MRPS26 BZW2 FBLN2 IDH2 MESP1 TMEM231 GRIP2 FAM3D SOX10 RAD51C RFLNB IGSF10 CLIC6 MNAT1 TROAP RAE1 RRP9 SAMD13 TRIB3 PTX3 STIP1 CFD IQGAP2 CLMN ADISSP TCOF1 ABCC1 POLD2 DOCK5 CYP27B1 LXN HES6 EPB41L3 FBXO45 SORBS1 NKD1 MIA2 MBOAT1 SLC4A2 SYNGR1 ZNF471 DNAJC9 DDN NCKAP1L CCDC34 DUSP10 NME1-NME2 CHAD CTDSP2 PRELID3A ENTREP1 PGAM5 SH3RF1 BRIX1 ABI3 MAGI3 FBLN5 RAD54L ZNF491 ADAM33 ZG16 B3GALT1 NFASC PLAT CFAP157 JAM3 CSTF1 NBPF1 EFHD1 SYT11 PLP2 ZNF503 MYO1A CHAF1A TNFSF9 NEGR1 CLIP3 RNASEL TIFA TRAF5 BICD1 METTL5 NCKAP5 B3GNT7 RNF112 RNF144A MRPL15 SMIM14 TESPA1 PALS1 MB ACLY LIPG CLDN1 JPH2 SLC25A45 SMPD3 PDE6A MZT1 FASTKD4 KLRB1 CCL19 CNTNAP3B KLHL35 MFAP2 NELFCD EIF3I OR2A7 AUNIP TRAIP IFITM1 RPS16 TRAF3IP2 RPL36A NEU4 KLKB1 CKLF NEDD4L SIPA1L3 NOP58 RPL36 SLC4A4 XKR4 TESC MID1IP1 CDH23 WNT2 CDKN2A MEF2C EEF1A2 AADAT PLP1 GNPDA1 OAF EIF3M SH3TC2 PRIMA1 TCF7 OXTR APIP ALAD AURKA ATP8A1 KAT2B RMI2 GNAO1 MASP1 ARHGAP9 CATSPERG C1orf21 DNAI4 ITIH4 PTGER4 EPHX2 PRPS1 CEMIP SIM2 GFRA1 MRPS35 GIMAP1 GYPC MT1M B9D1 GRIN2B SHE YTHDF1 ENC1 NUDT19 MAGOHB FBLN1 TGIF2 TYMS TMEM161A FRMD3 MCM7 LYRM4 CTU1 KLHL31 YARS2 ZNF528 SLC25A22 CDCA8 SKA2 GLP2R KIF5C GTF2IRD1 L1CAM HIF3A MAGI2 DQX1 MICU3 STAB2 CARMIL2 PPIF FAM110C HHEX DCUN1D5 TMEM25 TMEM100 SLC35D1 APC CBFA2T3 SLC9A3 AKAP19 BCHE NAA15 GEMIN6 SGO1 CDCA2 UBE3D CDC7 SEPTIN1 TAF1D GOLGA8R CARNS1 CIBAR1 BCL2L12 MACC1 LMOD1 DYNLT4 TUBG1 EVA1A SLC2A8 AFF3 PDCD2L GBP3 CD14 RTN1 GTPBP4 PER3 ABCA3 MSH5 GREM2 RRP15 NKX2-3 RIPK2 FMO4 AGFG2 CR2 COL11A2 EEF2KMT TRPV1 CLEC14A CCDC138 FCRL2 RPL10L RASAL3 RNF185 KLF7 ANXA2R TP53RK PDE5A AP3S2 EPHX4 MRPL58 CCT3 NOC4L NDN MRPL4 MARCKSL1 WLS MMP11 BACE2 CTU2 TRAF3IP3 CFAP20DC DRC12 ABCA10 ADCY5 PRMT1 ACAN PA2G4 CARMIL3 KCNG1 SLC11A2 HPCA ARPIN-AP3S2 ZP3 ZMYND19 CGREF1 ATP2A3 NUSAP1 CIDEB SFRP1 TCP11L1 MINDY4 MKNK1 HNF4G LRRC8E PLD1 IFFO1 YBX2 FES SORT1 SYNGR2 ADAMTS12 MTFR2 TUBB AGMAT B3GNT6 IL11RA GSTM5 EXOC6B CHRNA1 KHDRBS3 NCAM1 CCNE1 CASQ2 MARCKS CKS2 SLC22A23 PGAP4 ZNF763 BYSL RNASEH2A DARS1 BCAM TMEM132A GALNT6 C16orf86 APBB1IP NHP2 HCLS1 TMEM52 DHX37 SLC60A1 CDH19 ACP6 ARHGAP25 HSBP1L1 NPM3 GPRIN2 NHSL1 PLXNA1 COL11A1 KBTBD12 BARD1 CYS1 PCSK6 RPS21 MROH7 PPM1A OCA2 PDE2A TMEM267 PHLPP2 CCL21 MATK TUBA1B GPAT2 B3GALT5 A1CF TSPAN4 SPIB SYNC PDE1B CDC20 PTTG1 POC1A GRAMD1A BLM POLR3G MTARC2 SPOCD1 MAPK10 REXO2 CDKN2B WDR90 PIGU SLC6A14 UGT1A8 RHBDL2 PAFAH1B3 RPS13 SNRPD2 SIDT2 ASXL3 TMEM9 CD177 FER1L6 JPH1 SMOC2 TRIT1 LIF HAUS5 TAF9 CCDC86 CHRDL1 PLEKHG4 OR2I1 AEN GLO1 SEZ6L2 SLIT3 FIRRM CENPW C1QL1 VIM KLF9 PPP1R36 CADM3 SASH3 SYNPO2 STX1A SH3BGRL2 EIF3B GRAMD1C TRMT112 PROX1 EZH2 PSAT1 MRPS12 APBB1 CACYBP MARCHF8 BCAS1 CHCHD6 POLR2K AMOTL1 RENBP SOWAHB RHBDL1 G6PC3 STRA6 FUCA1 HSD3B2 CHAC2 TEAD4 YEATS4 OTUD7A MT1H MSL3B FBXL3 TCF7L1 MMP9 PROB1 NUFIP1 RELT CTNND1 ARHGEF37 CAPN9 ELMO1 WFIKKN1 SRM CPAMD8 ALKAL2 TSFM ARMH1 CLDN8 CD37 EIF4EBP1 CHPF DSCC1 SACK1D XYLT1 SOX8 IKZF3 GAS7 MZB1 UGT1A9 MEIS1 TRMT10C RBM38 LRRC20 MYBL2 BBOF1 ARHGAP44 SEC31B NOL6 SOX4 FADS1 SLC25A32 CDKN3 MMP1 KLF8 CD79A MYOCD ANAPC10 COL4A5 MAOA SPARCL1 RBBP7 PRRT1 TNXB RFC4 PCDHGB7 RUVBL1 SWT1 HENMT1 GIMAP7 CHI3L1 DBF4 RSPO3 GLA SSRP1 TSHZ3 DPEP1 UBE2T PBX1 ATIC MRPL37 LPP PADI2 NAA25 KPNA2 COBL GPM6B FCGBP MEP1B ZNF280B KBTBD11 CENPU IMMP2L CMBL BEX4 SNRPC RCOR2 SLC1A5 ENTPD5 PRKCB MOGAT2 TK1 NR5A2 ADGRG7 SAAL1 SLC9A2 CDC6 PGM5 PPFIA4 FBXO41 PLAGL2 AOC3 FAM161B RPL35 IL33 MFSD12 INSR METTL1 CCDC69 LUZP2 HSPA2 TEK NOP56 CKMT1A MYC LTV1 RAB37 PAQR5 LYL1 UBE2S GALNT15 EIF5A2 MCM3 ZAP70 FUT4 NPM1 TWIST1 CD247 CBX8 ADHFE1 GLIPR2 GAR1 MUC12 BMP8B MOCS3 CKMT2 MCM5 CALCOCO2 MOB3B NHSL2 SLC22A4 ZNF703 MUC2 HSD11B2 ERBB2 LEF1 EYA2 RNFT2 LRIF1 PDE4D CPNE5 FOXP3 UST ACSBG1 ITIH5 CTPS1 RBL1 GNRH1 MRTO4 BUD23 RPL35A PTRH1 IFITM3 NUCLEOLIN GAREM2 CCT6A PLA2G2D ADAM12 TSPAN7 GINS3 MFAP3L CCT2 CDK4 SH2D3C CCNF LIG1 CDT1 PHF19 EPB41L4B PPP1R1B PHF20 SDK1 MTHFD1L PTH1R SSB IRAG2 MGAT4A BMP3 GPER1 PPIL1 CFP CADPS CCDC150 PARP15 RMDN2 POU5F1B CHST6 CD276 RCAN2 FREM2 MRGBP CCT8 RHBDF2 BCL2L11 AP1S3 TONSL CDCA5 TMA16 APC2 NT5E CGAS ADSL CDIN1 EFNA5 PRKG2 SPECC1L PDP1 RPL38 COL6A2 PDPN PAM16 ACAP1 DCLK1 TCEA3 KCNMB1 HAGHL TMEM147 WDR74 RRM2 FXYD5 ZNF585B ANKRD13A CLIP2 DNAH14 MYOM3 ARHGAP10 PYCR3 SLC17A9 FCMR TGDS MRPL50 NEK5 NR2C2AP SDR42E1 SLC35B2 SLC44A1 SLC6A19 NANP ARHGEF25 LONP1 ADCY9 CAPN5 TWIST2 PDCD4 PYGM DNAJC2 PTGDS PGM1 CHAF1B SCD RAB36 FAM135B TMPRSS3 PEAK3 SMIM31 TLCD3A TOMM5 RPS7 PLSCR4 ASPHD1 SRGAP1 SINHCAF CHEK2 ZNF418 CORO2B PIGW PPARA HELLS GPX2 PUS1 PMP22 GGCT VARS1 MECR CENPN TNS4 FBXL2 FGFR1 KIF9 SCAMP2 ACTR3B UHRF1 ITGAL MYO1D UGDH MPP2 PPRC1 PRKACB TYRO3 NIBAN1 CHRNA7 REEP6 FOXQ1 CLIP4 PNO1 HOXB8 NMB KRT23 CEL CELSR3 KRT7 COL12A1 FANCB TLX1 C5orf34 HDAC2 FCRL3 SLC25A10 GTF3A MROH6 SHCBP1 PBXIP1 SP6 SPC24 NAT2 ATP5MF-PTCD1 MELTF PLCL2 PTGS1 SLC3A1 UNC5CL GHR HIC1 ADK OLA1 IFRD2 SNX24 ANO5 FNBP1 CA1 LRP8 DKC1 FOXP2 IQANK1 CPT2 TRIAP1 ST6GALNAC6 IL1A DAAM2 RPL26L1 CPSF3 SLC35D4 STARD9 CXCL10 SNRPD1 ETFDH UBE2C VPS35L PSEN1 ALDOC PTRH2 CORO1A AOX1 CD48 KHK CAVIN2 GPI C2CD4A FCGRT KCNN3 TMEM92 MTUS1 HIVEP3 TRIP6 PITPNM3 ALKBH2 FOXN3 RPL8 CCT5 MSTO1 AHRR CDCA3 PDE3A FAM169A CBX4 NRIP2 GCNT4 NXT1 C1QTNF7 FOXF2 DLL1 SCUBE1 POU6F1 RFX2 RASGRP2 DSN1 AZGP1 GPR146 TEP1 PHB1 DOCK2 DZIP1 PEG3 TMEM236 CLSPN FGFR2 CKS1B C16orf89 TIMM50 FHL1 TNS1 INHBA FXN BLK ETS2 CERK RAB7B ADGRB1 FAM13C CHTF18 TUB TMEM243 DENND2A GRIN2D S100A2 ACADM AIF1L PIANP CCNB2 SCARF1 ZNF467 EML1 CLMP CMSS1 INTS6L SULT2B1 EPHA1 SMCHD1 RNF150 SSUH2 WDR72 TEDC2 SKA1 GEMIN2 SLC7A5 ACTR5 TRIM28 DOCK1 GDPD5 SLC22A3 SLC19A1 PLA2G4C PIK3CD GTSE1 TNFRSF13B PDE1A ZNF396 PTPMT1 FASN IL17D TSHZ1 UTP15 GPATCH4 PLEKHS1 CD2AP ALG1 HRC MUC6 FANCG NMD3 APRT DBNDD1 SLC1A1 MSX1 DPF3 KCNE3 KANK2 SALL4 ZNF655 USHBP1 EEF2K PAQR8 CCN4 BTBD3 KIF18A CENPH TMEM237 KIFC1 POFUT1 FFAR4 SLC29A2 MAP4K1 CDK2 POLR1C TDP2 PPP1R16B PRELP FAM177B NUDT8 ASPA TSPAN11 SMYD3

Column: 10020_2026_1537_MOESM2_ESM.xlsx-C-Unnamed_1
Genes (12): SP5 KRT80 WNT2 MMP7 NECTIN4 VWA2 ENC1 GALNT6 CEMIP CDH3 TACSTD2 CLDN2

Column: 10020_2026_1537_MOESM2_ESM.xlsx-C-Unnamed_8
Genes (14): KRT80 NECTIN4 CEMIP WNT2B CDH3 NEBL VWA2 CLDN2 TACSTD2 MMP7 SP5 GALNT6 AXIN2 ENC1
